Source: Rummagene, which extracts columns of genes from supplementary tables. Genes are given as human symbols even where the study used another organism, and not in the table's order.

Genes (8): TRPC1, TRPM4, TRPV1, FUT1, TRPM7, P2RX7, TRPC6, TRPM2
Column: fphar-2020-586599.nxml--Channel

Paper: PMC8025202
